Paper: PMC5970158
Gene lists read by software from the paper's tables and supplementary files (Rummagene). Names were converted to human gene symbols, whatever the organism studied; row order is not kept.

Column: 41598_2018_Article_26546.nxml--Surface_Markers
Caption: the respective passages from P1-P4. The representative flow cytometric images are presented in (Fig. **2**)  Surface Marker Expression Through Passages 1–4 of Fresh and Cryopreserved ASCs Stored for Various Time PeriodsP1(n = 3)CD146CD29CD44CD34CD105CD90CD31CD73CD45
Genes (8): CD34, CD44, ITGB1, MCAM, NT5E, PECAM1, PTPRC, THY1
